Paper: PMC7726634
Source: Rummagene, which extracts columns of genes from supplementary tables. Genes are given as human symbols even where the study used another organism, and not in the table's order.

Column: jamanetwopen-e2028644.nxml--Gene_symbol
Caption: probabilities among all AC patients and by early-onset vs late-onset AC are presented in **Table 2**  Baseline Variation Probability and Differential Expression of Somatic Variants Between Patients With Early-Onset and Late-Onset AC<50 yKRASTP53GNASSMAD4APCSOX9PIK3CAKMT2DTGFBR2SMAD2ARID1AATMFAT1RNF43CDH1FBXW7NOTCH1BRAFARID2SMAD3EP300ATRXKDM6ANOTCH3PLCG2BCORRB1ALKSETD2ASXL1TCF7L2MED12NRASTSC2CARD11FLT1ERBB2CTNNB1AKT1
Genes (39): CDH1, SMAD3, PIK3CA, BCOR, AKT1, TGFBR2, SMAD4, EP300, RNF43, ALK, PLCG2, ATRX, TCF7L2, RB1, ARID1A, CARD11, ARID2, FLT1, BRAF, MED12, SMAD2, KRAS, KDM6A, GNAS, NOTCH1, ATM, TSC2, FAT1, SOX9, TP53, NRAS, ASXL1, FBXW7, NOTCH3, ERBB2, SETD2, APC, KMT2D, CTNNB1
